Paper: PMC5960162
Gene lists read by software from the paper's tables and supplementary files (Rummagene). Names were converted to human gene symbols, whatever the organism studied; row order is not kept.

Column: 12863_2018_622_MOESM6_ESM.xlsx-Table_S5-Gene_name
Caption: Ensembl Genes 89 Database, including 395 protein-coding genes, seven miRNA, three pseudogenes, nine snoRNA, 1**6**  Table S5. Gene contents in candidate regions under positive selection. (XLSX 38 kb)
Genes (220): ABCB10, ACSS2, ACTA1, ACTMAP, ADAMTS13, ADAMTSL2, ADK, ADRA1A, AFM, AFP, AGXT2, ALB, AMBN, AMTN, ANKRD17, ANTXRL, ANXA8, APOL6, AREG, ARHGEF1, ASIC5, ATP1A3, B9D2, BARHL2, BLVRA, BMPR1A, BRIX1, C1orf21, C20orf173, C4orf46, CACFD1, CADM4, CAPRIN2, CD177, CD79A, CEL, CHST3, CIC, CMKLR2, CNFN, COLGALT2, COX18, CPE, CPNE1, CTSO, CXCL17, CXCL2, CXCL8, CYP2B6, CYP2F1, DBH, DCK, DEDD2, DLGAP5, DMRTC2, DNAJC21, EDEM2, EDEM3, EEF1B2, EGLN2, ENAM, EREG, ERF, ESR1, ETFA, ETFDH, EXOSC4, FAM163B, GASK1B, GBP1, GBP2, GBP4, GBP5, GBP6, GC, GDF5, GFI1B, GLI4, GLUD1, GPALPP1, GPRIN2, GRIK5, GRM8, GRSF1, GSDMD, GSK3A, GSS, GTF2B, GTF3C4, GUCY1A1, GUCY1B1, HMX1, HNRNPUL1, IGFBP7, INO80D, IPO8, IRGC, IRGQ, ITPKC, JAKMIP1, JCHAIN, KCNN4, KDM3A, KLHL2, KYAT3, LGALS3, LIPE, LY6H, LYPD3, LYPD4, LYPD5, MAF1, MAP9, MAPK1IP1L, MEGF8, MND1, MOB1B, MROH6, MRPL35, MSMO1, MYH7B, MYMK, NAF1, NDUFS1, NIBAN1, NKIRAS1, NPFFR2, NPY1R, NPY5R, NR1D2, NUFIP1, NUMBL, NUP133, ODR4, PAPPA2, PARP10, PDGFC, PF4, PFKFB3, PHLDB3, PIK3R1, PKN2, PLAUR, POLR2B, PPBP, PPID, PRG4, PRLR, PROCR, PROX1, PRR19, PSAP, PTHLH, PTK2B, RAD1, RAI14, RALGDS, RAPGEF2, RASSF6, RBFOX2, RBM17, RBM39, REXO4, RHPN1, RNF2, ROMO1, RPS19, RPS3A, RUFY3, RXFP1, SAMD4A, SARDH, SFRP2, SH3D19, SHARPIN, SHLD2, SLC10A7, SLC2A6, SLC4A4, SMG9, SNCG, SNRPA, SOCS4, SPAG4, SRBD1, SULT1B1, SYT15, TAF5L, TDO2, TEX101, TGFB1, TKTL2, TLR2, TMA16, TMEM144, TMEM145, TMEM91, TOP1MT, TPR, TRIM35, TRMT1L, TRPC4AP, TSC22D1, TSEN15, TTC23L, UBE2E1, UGT2A3, URB2, UTP3, VSIR, WDHD1, WDR97, XRCC1, ZDBF2, ZNF283, ZNF428, ZNF526, ZNF575, ZNF576, ZNF696
